Gene lists read by software from the paper's tables and supplementary files (Rummagene). Names were converted to human gene symbols, whatever the organism studied; row order is not kept.

Genes (54): ACLY, ACP3, ACSL1, AFF3, ANO7, ANTXR2, ASTN2, BMPR1B, CANT1, CLGN, CPNE4, CREB3L4, DPP4, EPHX2, FOLH1, GLMP, GMPR, GREB1, HOXB13, KIF5C, KLK2, KLK3, KLK4, LCP1, MAF, MSMB, NAAA, NEFH, NIPAL3, NKX3-1, NPY, PDE11A, PDE9A, PEBP4, PLA2G2A, RAB27A, RAB3B, RCAN3, RDH11, SCD, SLC22A17, SLC22A3, SLC30A4, SLC44A4, SLC45A3, SOAT1, SPDEF, SPOCK1, STEAP2, SYT7, TM7SF2, TMPRSS2, ZNF532, ZNF827
Column: media-2.xlsx-Human_prostate_signatures-Acinar

Genes (56): ADGRF1, AGR2, AGR3, AQP3, ARHGAP26, BNIPL, C3, CAPN13, CAPN8, CEACAM6, CP, CPA6, CRABP2, CRYM, CX3CL1, CXCL17, CXCL6, DHRS2, ELF5, FCGBP, FXYD3, GABRP, GSTA1, HLA-DMA, HLA-DRB1, HMGCS2, IGFBP3, IGFBP5, KRT4, LURAP1L, LXN, LYZ, MGP, MISP, MMP7, MUC1, MUC15, MUC20, MUC4, MYBPC1, PALM3, PDZK1IP1, PIGR, PLCE1, PPM1L, PROM1, PSCA, RARRES1, RHOV, SLITRK6, SPINK1, SRCAP, SRD5A2, SRD5A3, UPK1A, WNT5A
Column: media-2.xlsx-Human_prostate_signatures-Ductal

Genes (57): ABCC5, ALDH5A1, ANXA8, AQP3, AREG, CAPN8, CAPNS2, CLEC2B, CMIP, CSTA, DAPL1, DENND2C, DHRS2, DSC3, FABP5, FRMD6, GLRX3, GOLGA8A, GPX2, HBEGF, HPGD, HSD17B10, IGFBP5, KCTD1, KRT13, KRT15, KRT17, KRT5, KRT6A, LAD1, LY6D, LYPD3, MSN, MUC4, NIFK, NME1, OVOL1, PLPP2, PSCA, PTPN13, RGS12, S100A2, SDCBP2, SERPINB5, SLC14A1, SLC2A1, SLC40A1, SLITRK6, SPAG16, SRGAP3, ST3GAL5, SYT8, THOC7, TMPRSS11E, TP63, TRIM31, WNT5A
Column: media-2.xlsx-Human_prostate_signatures-Periurethral

Genes (57): ALDH1A1, ANO1, CAVIN2, CLDN1, CLMB, CLU, COL16A1, COL18A1, CSTA, CYP4F8, DKK3, EGR1, EMX2, ENPP1, FLRT3, HCAR2, HCAR3, HOXB6, HOXB7, HOXB8, HOXB9, HOXD8, KRT14, KRT15, KRT17, KRT19, KRT5, KRT7, MUC15, NDRG4, PAX8, PDLIM1, PGC, PGGHG, PIK3C2G, PIP, PNMT, POU3F3, PPARGC1A, PTPRM, RBMS3, RERG, S100A14, S100A2, SCARA3, SERPINF1, SFRP1, SLC16A12, SLCO2A1, SPARC, SPINK2, SYNE1, TBX2, TGFBR3, TIMP3, TNS4, TP63
Column: media-2.xlsx-Human_prostate_signatures-Basal

Genes (39): ANXA5, APOD, B2M, C11orf96, C1R, C1S, CD63, CFD, COL6A2, DCN, EEF1A1, EIF1, EMP3, FBLN1, FGFR1, FTH1, FTL, GEM, HLA-A, IGFBP5, IGFBP7, LGALS1, LTBP4, LUM, MFAP4, MGP, MMP2, MT2A, PLPP3, PTN, S100A6, SELENOM, SERPINF1, SERPING1, SPARCL1, TFPI, TIMP1, VIM, WNT2
Column: media-2.xlsx-Human_prostate_signatures-Fibroblast

Genes (38): ACTA2, ACTB, ACTG2, CALD1, CASQ2, CKB, CNN1, COX6C, COX7A1, COX7C, CRYAB, CSRP1, DES, DSTN, FHL1, FLNA, HSPB1, IGFBP7, LGALS1, LPP, MED1, MYH11, MYL6, MYL9, MYLK, PALLD, PPP1R14A, RERGL, RGS5, RPL41, SMTN, SPARCL1, SPEG, TAGLN, TMSB4X, TPM1, TPM2, TPPP3
Column: media-2.xlsx-Human_prostate_signatures-Fibromyocyte

Genes (39): ABCC9, ADAMTS4, ADIRF, B2M, BGN, C11orf96, CALD1, COL6A2, CRISPLD2, EEF1A1, EIF1, EPAS1, FAU, FTH1, GAPDH, GJA4, GUCY1A2, HIGD1B, IFITM3, IGFBP7, KCNJ8, LGALS1, LURAP1L, MFGE8, MT1A, MT2A, MTHFD2, MYL9, PTH1R, PTMA, RGS5, S100A6, SLC25A6, SPARCL1, STEAP4, TAGLN, TIMP3, TMSB4X, TPM2
Column: media-2.xlsx-Human_prostate_signatures-Myofibroblast

Paper: PMC10862785
